Paper: PMC3282645
Gene lists read by software from the paper's tables and supplementary files (Rummagene). Names were converted to human gene symbols, whatever the organism studied; row order is not kept.

Column: 1471-2202-13-12.nxml--Gene
Caption: instructions (Mini RNeasy Kit, Qiagen, Milan, Italy). RNAs were first subjected to DNase treatment (0.**1**)  Nucleotide sequences of primers used for gene expression study by real-time semiquantitative PCR assaysBDNFGAD65GAD67MBPNGFPDGFαRp75trk-AGAPDH
Genes (5): NGF, BDNF, GAPDH, MBP, GAD2
